Source: Rummagene, which extracts columns of genes from supplementary tables. Genes are given as human symbols even where the study used another organism, and not in the table's order.

Genes (49): IER3, AFF3, RNF135, LAMP3, ODC1, DCBLD2, NPHP4, BRF1, OSR2, XAF1, RUBCNL, TSC22D1, MYO10, ABLIM1, OSMR, ABCB1, FOXA1, SAMHD1, SLC9A3, TNFRSF10D, TPD52L1, CABIN1, HNRNPR, ZNF544, GALNT3, FAR1, H2BC13, SLC16A9, BIN1, HNF1B, TRIM38, LPAR2, EFNB2, UACA, IQGAP2, RNF125, RAD9A, ELOVL5, GCLC, ZNF543, HS3ST3B1, SLC25A36, ETS1, PTPRU, ANO6, SPINT2, MEIS1, NANOS3, SNORC
Column: 41598_2024_53754_MOESM2_ESM.xlsx-Supplementary_Table_10-Unnamed_2

Paper: PMC10850119
